Gene lists read by software from the paper's tables and supplementary files (Rummagene). Names were converted to human gene symbols, whatever the organism studied; row order is not kept.

Genes (2120): PALMD, ZC3H7B, MYC, ADRB2, SRGAP2, TEX264, SMARCD3, DEPTOR, IFIT5, BRD3, VAMP2, SNN, KLF5, PLEKHF2, NADSYN1, GMPPB, RIPK2, FOXM1, RNASEH1, ZNHIT1, PSMD9, GNB1L, LAGE3, TMEM87B, SETD7, MTMR2, ITGAM, CDC14B, HAUS4, TSPAN14, COX15, PPP1CA, LPCAT1, CNN2, PGAP2, ZNF571, TDRKH, HIRIP3, MXRA7, CSTF2T, ELFN2, RPL4, SPCS1, CDC123, YPEL5, XTBD1, ARMC10, NCEH1, AMOTL2, DSC3, HPSE, GSR, DCXR, TFDP1, TIMP3, KLHL27, DDX28, DCTD, SORBS2, ING3, VCP, CEP97, NUDCD3, WWC1, ALDH2, FKBPL, UMODL1, GDI2, CPVL, MIMS2, AZGP1, SLC19A2, DNAJC1, ZNFX1, REL, RAB13, DHX36, ZBTB34, PYGL, LRRC31, SMARCD2, MYH3, SERPINA1, ZNF597, ALKBH6, HAUS5, TAS2R10, SLC25A22, SSR3, KIFAP3, PNPLA2, ASPH, FBXO3, TMEM8B, CLSTN3, TM7SF3, ZNF200, ZNF48, IL7R, TNF, NACC1, TFG, EVX1, WAC, GLI1, KCNG1, HSD17B2, PPP2R1A, ZFYVE9, OAS2, FARP2, TMBIM6, RAB2A, EPHB6, LOXL2, VGLL1, STC1, IDH2, RNLS, C1orf162, ZNF33A, CREBZF, GALNT5, STMN4, PCDHAC1, NFKBIZ, USP37, SLC35D1, BMP8B, FUCA1, MPND, SPAG16, SMPX, TOX4, RBMX2, ASCC1, STMN3, PHF2, ACAD9, CCT4, RAB4A, KRABD4, ZNF813, ZNF383, ATP6V0E2, GNL3, ZNF319, RAB11A, CYP3A5, STXBP1, SPATC1L, TPST1, SH3BGRL, FAM161B, LTBP3, AFF1, RALBP1, SH2B1, FAM111A, DHTKD1, MELK, IGF2BP2, IFI44, ARMC1, SPRED1, LAMB1, SLC9A5, GABARAPL1, ECHDC1, SFXN2, PPP1R3E, CDC25C, CDIN1, TOR1AIP1, LAPTM4B, NRDE2, RRAD, CRYZL1, PPP4R4, SH3BP5L, ARMC2, SERINC5, GLS2, ZW10, IFIH1, C2orf42, GGCX, SYNE2, CWF19L1, TCF19, FITM2, DOK4, OSBPL9, MANBA, NABP1, CCDC80, STX16, IPO5, NUTF2, CROT, OVOL1, CAPS, RSAD2, HRC, EPB41L2, INHA, SERPINE2, CABP4, ASMT, EMG1, EXD2, NUDT11, KLHL7, SLCO4A1, DLST, PRR12, DEMA1, GANAB, SKIC2, ADCY6, MXI1, MRPL46, SAMM50, ACTA2, DRC5, ASB6, NTHL1, PTTG1IP, RFFL, WDR11, IL23A, TUBGCP2, CIT, HMGN4, IL6, MRAS, MAGED2, GNPDA2, RHOF, SYNGAP1, TMEM243, PPP2R5B, SCRN2, MTAP, CEACAM19, PRKAG1, SIPA1L2, MR1, HTR1B, POLA2, TCP11L2, SLC45A3, KLHL23, PHC1, HRAS, CLCN6, GCM1, LRRC20, DLGAP5, FAM107B, SLC41A2, FIS1, DUSP22, ARPC4, ARSG, TVP23B, RABIF, AP1S1, OGFOD3, PLBD2, AURKA, SLC25A4, DYNC1LI2, CXCL10, TRIO, EIF3F, PLEKHA3, MANEA, PPM1M, AP3M1, ISOC2, HINFP, TRAF1, SNCA, GAMT, ZNF451, PRMT2IP, BLMH, USP13, SEPHS2, CRNKL1, RBM28, LIF, MACROD1, MCM4, KRR1, UBAP1L, MOB2, ACYP2, NOP9, MAP2K4, ZNF142, YIPF3, EDN1, MLYCD, GNB5, GSTZ1, MAPK9, DDB1, CRABP2, PNO1, PPP1R16A, MAPK10, PFKM, BLCAP, ACADSB, HBS1L, C1RL, YTHDF2, CBX7, SCYL2, OAZ2, HCLS1, ADAM15, PDLIM1, PTGES2, EIF2AK3, PSORS1C2, SIAE, ANKRD49, GALNT12, TCEAL4, ATXN10, TMC7, VPS51, ASPRV1, NUBP2, SLMAP, RHBG, FMO1, ASB8, CRY1, NCKIPSD, ARL16, NDUFS2, MRFAP1, DNASE2, DCAF11, LRP10, CHLSN, SPATA13, BCAR3, NFIL3, ROGDI, GTF3C3, SDHB, ALS2, MME, TAF5, EMC3, ANKH, ACTA1, GPNMB, NUP133, NPTN, CXCL3, GM2A, CHD8, AKR7A3, EPM2AIP1, ZSCAN20, BRMS1L, DUSP12, PLEKHM3, LRTOMT, HDAC9, CLK3, SCP2, MRPL22, ERCC3, PPP1R21, RBMS1, GEMIN7, LRRC58, DLG4, HIBADH, TOP6BL, HSD17B11, ARHGEF12, TAF8, DR1, SPSB3, MNMIP1, CBY1, PDGFA, TUBGCP4, CPNE3, RELB, ZZEF1, ACAP2, PDK3, POP4, VEPH1, TCF7, CFD, SNX11, CNPY3, LY6K, CD2BP2, GLP2R, RAB5B, DDX17, IL32, LIG1, UBQLN1, RBPMS, GNRH1, LAMP2, NEK7, SRPX2, KLF11, BRCC3, PAK1IP1, RBBP4, DPYSL2, SERTAD1, FAF2, VMA22, POC5, SYPL1, WDR31, IFI6, ETNK1, PCDHB8, STK38, SCOC, ANP32E, ZNF263, FAM32A, FITM1, SRD5A1, RFXANK, TCN2, KLHDC2, TACC3, NRP1, PINK1, TFDP3, CMIP, KIF11, CSRNP1, ELF4, ARHGEF18, PHF1, MRPL33, CHID1, ZNF441, NEIL2, PARG, LTAP1, DYNLT3, EXOC6B, ESYT2, ERGIC3, NKRF, MGMT, CDNF, LTC4S, OTUD5, PLXNA2, C14orf132, SETDB1, CBX8, RSRC2, ZNF211, INHBA, XYLT2, NHEJ1, ZNF664, CSTF3, KLHL24, ACP1, DDT, MYNN, PLD3, CCL24, FHL2, RPAIN, UMPS, RTN4RL2, SDHC, SNRNP70, IL15RA, CCDC34, UBE2A, CCNF, MRPS30, TUBGCP5, RPS6KA1, MTCH2, BCAS4, XPC, IFNL2, ANK3, LRRN1, IMPA2, PPP1R15A, FNDC3B, CSF2, YPEL3, TMEM101, CXCL2, VPS26B, ZBTB17, ASGR2, FXN, MSRB1, CFHR3, CORO1A, CTDSPL2, SUMF1, VAPB, JMJD6, DCUN1D4, CALM3, SCPEP1, CACNG8, TPM4, INHBE, TUBGCP6, PIGO, SIVA1, ANXA4, SMIM14, COL9A2, IL1R1, TMEM259, PSAP, STX7, ARFIP1, POLR1F, ARL4A, CORO1B, APEX1, AHCY, HBEGF, TRAPPC6A, TRAF3, ZNF442, RGS16, STOM, PGD, KIFC1, CENPF, COQ7, POLR2B, ZNF141, SMURF1, UNKL, NUMA1, VWCE, DHRS7, EZH1, ADH1A, MGST1, ULBP3, GRHL2, MAT2B, ANPEP, SYNE4, ALPI, CD274, TBC1D14, TRMT10C, XAF1, KLHL25, LANCL1, SAP30L, PSMD13, SNAI1, CREB1, GART, HTATIP2, CUTC, PLK1, SERINC3, GPKOW, SNX14, MMP9, MAP4, INTS6, CDIPT, MYBL2, SPIN3, CCNL1, RAPSN, MAMLD1, FAM171A1, GTF2H4, ABHD2, OMA1, EIF2AK2, MPP3, GOLGB1, AGL, GARIN1B, EPHA1, RGR, DCAF5, HSDL2, DOCK8, ZFP14, DAP, MICB, MANF, ECT2, DIRAS1, ST6GAL1, FAM185A, SALL4, FEN1, AACS, CTSH, SUPV3L1, UBB, KDELR1, LTV1, PARP11, STK31, MLLT3, HBQ1, MFSD11, NUP43, ZNF335, PLEKHA4, EPC1, AHCYL1, C2, BHLHE40, FYN, ITGA6, PACSIN3, SLC25A33, EPSTI1, RNF170, PACRGL, CYP21A2, ATF5, IFNGR2, MRPL35, NXF3, RAP1GAP, CCDC134, MIS12, CEP68, MVD, CAMK2D, DYNLRB1, CDHR3, HELLS, CPE, CNN1, HDHD3, C6orf52, TMEM115, ZNF746, LMF1, FGFRL1, ATF7IP2, RNASE4, DCPS, MEGF6, POLH, CEBPZ, ANKRD1, SRSF5, BDP1, HSD17B4, RNF220, HADHB, CFDP1, TOP1MT, PHGDH, NFE2L1, THRA, PDSS1, MAPK13, DRAP1, SYS1, MYO1D, ZDHHC7, NELFA, VAMP1, GZF1, CYTH1, TMEM69, TMEM254, ARPC1A, SPAG5, SRGAP3, PRKCQ, MLEC, RAPGEF2, PLA2G4C, ZNF562, RPTOR, LYST, LSM1, EXOC4, CEPT1, SAMD8, CKAP2L, PRDM8, WSB2, IQCB1, PARP8, RNF31, NUP88, PPP1R7, METTL1, MED11, FOS, SCYL3, ARL5B, PHLDA1, TMED3, CUL7, C12orf43, SMARCA2, MYH14, WLS, RASD1, LSM11, E2F3, WDR45, IRF7, SDR39U1, SPRED2, CYSTM1, SLC14A2, ZNF764, CMAS, ZMIZ2, TDG, SLC25A1, GLO1, ACSF2, DDX19B, PKP1, EMX1, ITM2C, C1orf159, TAF9B, TAF1D, C1orf216, UBL5, DHRS1, RGCC, GALK1, CCL20, PBX3, AASS, TMEM97, EPHX1, DPYD, PIPOX, PCGF1, ERMAP, MICAL2, OGG1, H6PD, C8orf33, SUCO, CEP44, TRMT61B, DYNC2LI1, SARS2, PTGR1, AHI1, TCF25, NUDT1, MCTP1, CIB1, EIF3D, GRHPR, SBSPON, PPP1R12A, GALNT2, HOOK3, SCYL1, DUSP1, IFITM1, GPX3, PLAU, NT5E, OASL, IL17RA, SHC1, SIPA1L3, PIK3IP1, C17orf100, TP53I11, AMER1, ALDH7A1, FEM1B, TNFAIP2, ELAVL1, ATP1B1, LAMA5, C19orf18, LIX1L, DDX60L, SIKE1, IL1B, RFC2, SKA1, PRKAR1A, SNRNP48, ABI3BP, PFN4, ZNF398, GLUL, NUP210, NONO, PIM1, IFIT2, IGFBP6, SETDB2, CEBPB, GMCL1, ADCK2, PRKCSH, BCL3, FARS2, IRF9, SNRNP200, KIF22, C9orf78, RNF139, TMEM161B, STX10, GPATCH2, MAGED1, TMBIM1, MMP17, CREB3L1, TRIP12, ISG20, TMEM63A, WTAP, ULBP2, DRC12, OGFR, SSBP4, DUSP5, FAH, EGR1, NDE1, ZFP36L1, PPP1R14B, ZCCHC4, RDH12, NMB, SERTAD2, STK40, ALDH1A1, C17orf67, RASL10B, SORL1, FAHD1, USP4, SHISA2, AXDND1, FOXK1, PGPEP1, ALDH4A1, GAA, IDH3G, GLI2, ZNF557, CWC22, NIN, TRIM69, PCMTD1, ZNF217, SLC12A2, MDM4, HSPH1, EPB41L1, SNAP29, C21orf91, ENG, CASKIN1, LAMP1, SLPI, PLSCR1, LYRM7, CCDC47, EHHADH, SMOX, ANLN, COXFA4L3, STX1A, THUMPD2, CSTF1, KRAS, TMT1A, ZNF821, PMEL, TXLNG, GOT1, ZMYND11, PIGK, SLC2A11, CD82, SYTL4, BDH2, FDXR, UPB1, PSMD7, HARBI1, ZMAT3, MED28, CEP89, ADH5, THNSL2, TTC7A, PIM3, BCL7A, FASTK, WDR3, RAD51D, C2CD2L, SLC25A27, CTAGE1, ISY1, UBA1, APOBEC3D, DQX1, HCFC2, MAPK8IP2, SLC35B3, VPS33B, TRIM7, CUEDC2, LONRF3, TMEM170A, CCNY, SLC40A1, EFNA4, MAN1B1, RNF126, SIRPA, SPATA4, GAB1, SLC5A5, AGBL5, UPP1, PTGER4, HDHD2, TDRD7, PLK2, B4GALT4, TXNRD2, MAOB, MGP, STEEP1, CDK5R2, CDC5L, LYPD1, CD109, ADSL, ENO3, FOXO4, MAN1C1, COCH, THAP1, STK32C, CACNA1F, CDK9, HSPBAP1, ABCC4, RFTN1, C9orf43, ASB2, EBNA1BP2, TSR3, ZNF45, ACAT1, MTHFD2L, CHIC1, GSK3A, TEX101, SOCS3, INPP5E, RGL2, ARL14, S100P, FNBP4, GPBP1, TSPAN6, PHF19, RAB12, YPEL1, SYAP1, TRA2B, JMJD1C, PIGN, MET, RAB6A, ASH2L, WDTC1, KRT4, FBXW2, NR1H2, RAB11FIP3, SH3BGRL2, MAK16, DUSP16, ANKRD37, IFT122, CCDC91, GPR146, SLC44A1, YY1AP1, PPM1G, THOC7, DNASE1L1, GH1, LLGL2, CDK5RAP3, TCHP, PAQR8, CTNNA1, NAGS, TUBA8, CYP2J2, ANXA11, TMEM141, ATL1, RFX5, CSF3, TNFRSF12A, GBP5, ACO1, FBXO15, FMO5, MB21D2, VPS4B, UEVLD, PBXIP1, GPD1L, ERCC6L, FIBP, PDCL, TNFSF14, USP39, FRAT2, HPCAL1, SUN2, OSBPL8, TNFRSF9, NAT14, CLYBL, BTD, BCAS3, TOMM22, GMDS, DLX2, ERLIN2, CCDC12, ALAD, CCDC148, ZBTB20, DCUN1D3, PERP, FOXN3, MARK2, PPP2R3A, PPP2R2C, PROS1, ZNRF1, ZNF567, FAM219B, NRIP1, CLDN12, MAN2A1, LHPP, HDAC10, TMA16, CREG2, IMPA1, ANKS6, NIPAL2, GGNBP2, ZFHX4, ARSB, ST8SIA5, TMEM33, CCDC22, ITGB1BP1, DPY19L1, STON1, NBR1, RNF44, PTBP3, ST6GALNAC2, ENTPD5, SDE2, NOP58, TTC14, TOPBP1, SNAPC4, NLRC5, CA12, SEC62, ZIC4, PDCD2L, AGER, UBE3C, CRYGS, CPT1A, ARRB1, ADAR, CPSF1, CYB5D2, MZT2B, SCIN, HSH2D, IFT38, AIP, KRT85, GJB5, DHX58, TMEM248, ZNF75D, RPL9, AFTPH, PRKAR2B, POLR3GL, TBP, POLI, ZNF506, BORA, SCAMP2, ZFP36, AP4E1, NCOA2, MBOAT2, LEPROT, EGFR, CPEB4, ANGPT2, GPRC5B, NUAK1, TRIB1, PRRT3, PEX3, FN3KRP, TNS1, TRAM1L1, LARP1B, DDX47, PDE4B, AAMP, EPHX3, PUS7, G6PD, AGA, CEP128, SLC43A1, GTF3C5, TBXAS1, ITPKC, GTSE1, SMC1A, HES6, LRRC46, FBLN1, PAFAH1B3, CD164, CCP110, VCF1, TAB2, CFAP107, GLUD1, IFT70A, CHMP3, BDNF, TIPARP, YOD1, NRP2, FSAF1, TICAM1, ASL, SYTL5, TAF9, CCDC28A, UBXN4, MRPL30, ARC, ASB12, ZDHHC12, PAPSS1, ZFYVE1, PLA1A, GPR143, RARB, SMARCC1, ORAI3, VAT1, ARID5A, MRPL10, SMYD3, ITPRIP, EFNB3, CREBL2, DYRK4, PCP2, TP53, ZNF22, SIK3, CENPI, AKR1B1, ZFP37, GCDH, VCF2, TGDS, PSEN2, C9orf40, LZTFL1, PAQR4, KLHL22, PCCB, TRAF6, ZNF136, MAP2K5, COQ10A, NRM, SAMD9L, SLC25A32, SLC27A2, SRI, HPDL, TG, LPA, MKI67, IKBIP, VPS13A, ZNF488, YPEL2, EPB41L5, PPP1R3F, GPAA1, KXD1, NR5A2, CHST7, C1GALT1C1, ZDHHC22, CDK2, SOCS2, CAT, PXMP4, SLC44A3, RPS3, CACNA2D1, BRD2, SS18, ARRDC3, MCAT, INTU, DRC10, EID2B, TNFAIP3, FILIP1L, NEK1, HADHA, ALDH16A1, STARD10, DNHD1, YJU2B, WDR19, NPFFR2, PROC, SAYSD1, TXNL1, FRMD5, MPPE1, TP53INP1, ZNF284, SEMA4F, RECQL, SPC24, JUNB, CNKSR3, ACBD6, SLC25A25, ENSA, NDUFAF5, BPNT2, RAB15, MX1, BRD1, SNRNP25, GUK1, NFAT5, GSDMD, ZKSCAN5, AP2B1, VPS16, EREG, CCL5, GLUD2, ATP6V0B, BRD7, PLA2R1, TLR4, AP2A1, PTX3, LEO1, TCTN2, PUM1, MICAL1, BRI3BP, KLHDC3, CPSF6, SAMD4A, SNUPN, RRP15, SGK1, SYNJ2BP, DCAKD, FARP1, USP25, ERP44, TRAPPC6B, SLC24A1, ENPP5, ATP1B2, UNC45A, CYP2F1, ZNF418, TXNIP, RNF213, CCAR1, KATNB1, BACH1, DDX60, CPNE2, MAP4K5, DKK1, UBL7, SNAPC3, TGFB3, ZNF248, CCNG2, PANK3, CD163, GAS2L3, AHRR, ADAMTSL5, HERPUD1, KDSR, ARHGEF10, AGTRAP, TCTA, HDC, PTAFR, MX2, EIF3L, EOGT, CDK5, RPL7L1, SPTBN2, COXFA4L2, PCBD1, SOCS6, ZNF239, CSRNP2, MOK, RNH1, TEAD4, RNF4, METTL9, KLHL11, CPD, MYL11, VCL, SPRY2, AMT, ZMYND15, TNFSF13, ANO4, RND3, CHST14, BMF, ABTB2, RMND1, LUC7L, HINT2, PPP3CC, CDKN1C, MMP21, HNRNPR, NDUFA10, ING4, PICALM, KCNK6, TMEM98, MAP6D1, SAP18, ARX, HIVEP1, STS, CELSR1, SHMT1, RBM7, GLB1, KIAA2013, BCL2A1, DGKA, TEX261, POLR1E, SOCS5, TSHZ1, ZNF282, RP9, UQCRFS1, SOX12, APEH, SLC34A2, ZNF644, RABGAP1L, G0S2, KMO, SF3B5, BATF2, S100A3, KIAA0930, GRTP1, LTBP1, SNTA1, ANGEL1, MEX3B, TP53I3, HNRNPF, CDC37, SLC1A5, PTPRH, PPP2R5D, VTI1B, TAPBP, TP53INP2, SPTLC2, TMX4, ADM, BCKDHB, NDNF, HDX, COA5, TNFRSF19, PDCD6IP, ALG12, STXBP4, MYO7B, ABHD14B, FIGNL1, MORC3, NR0B2, SGSH, TAP1, RRBP1, EPM2A, CENPT, ACVR2B, IFT74, DUSP4, ZFAT, MAN2B1, AUH, HNRNPA1, ABHD16A, TBCD, GPS1, IKZF3, ESCO1, BBS1, AGBL3, LIMCH1, LEAP2, CYB561, DGAT2, COG7, GADD45B, GAL3ST1, LDHB, TCEA2, CIRBP, PITHD1, CEP112, RPN1, MNS1, TAF5L, MAGI1, PPIE, AKIRIN1, ZNF607, GOLM1, BST1, KIAA0319L, CREB5, LETMD1, BYSL, APOBEC3C, DAG1, SYT3, PTP4A1, POPDC2, TSACC, ZNF502, TRUB1, DNTTIP2, ACADS, RARA, ATG14, CYP1A1, SESN1, CCDC92, LYSMD3, RPUSD4, GOLIM4, NCAN, SUPT3H, RPS9, PARP12, FAM114A1, KCNMB4, MXD1, RELT, UFC1, ATF3, TRMT6, SPMIP6, ABCA2, SIDT1, VAMP7, SERPINF1, UBXN6, SLC22A23, POLR3G, CD83, DCTN2, NNT, TAC3, DUSP18, NCOA7, BHLHE41, WFDC3, ZNF555, STIL, ZFYVE21, ZFC3H1, GMPR2, UBE2NL, RTF1, PIK3CA, TTC31, IL10RB, FHIP1B, DDIT4L, BSDC1, KRTAP3-1, AKR1A1, TMED9, SYNM, MTCP1, ROBO1, MAPRE2, PAF1, ALDH6A1, CCDC171, GPSM2, NDRG1, PSD4, PPP1R3B, RBM24, SLC25A16, LTBR, PTGS2, PDGFD, SEC22C, USP18, ANP32B, RALY, WSB1, ZNF583, RNASET2, ITGA2, CARS2, SKA2, TGFBR3, ADAP2, FUS, ZNF514, SOST, STK24, OAS1, RAB3GAP1, C1orf21, ATXN7L3B, MIMS1, FUZ, COQ4, ATXN1, COA3, IFNB1, PIGQ, METRNL, SH2D5, LNPEP, ZSCAN16, NRTN, HOGA1, ZNF224, FAM217B, ALDH1L1, RBL2, ERRFI1, GEM, IFI27, KRT13, NEK6, TST, GABRE, SCD5, ULK1, EIF4ENIF1, ZNF669, PLAGL1, MBLAC1, FAM90A1, PGRMC2, APOL3, IL1A, NEDD4, DHPS, P4HTM, NUF2, LDB3, RTBDN, LRIF1, ZNF559, PSMC3, ZNF76, C6orf89, RASL11A, DYRK3, HRK, RAB40B, TCP11L1, EIF4E3, TUBA3C, NDRG3, LPCAT4, NEK8, EPHX2, ZNF8, CEP170B, VDR, BNIP1, ALAS2, FKRP, GALM, CCL2, NLRP1, CCDC25, SLC33A2, WDR46, STX11, SERBP1, CPNE8, SYCP2, IER2, BANF1, C1GALT1, THTPA, TCAIM, FAM149A, LYPLA2, DUSP2, CD4, TPP1, PRKX, LRP11, EEF1D, ZNF697, ICAM5, ANO8, FBRS, LRPAP1, BMAL1, TBCK, PMF1, YWHAG, KLF6, TAB1, DHRS3, WDR83, SLC12A9, COL9A3, GCAT, ARID3B, CYP4V2, SENP8, PRTFDC1, CSTPP1, CCDC59, MED6, PCDH1, RNF20, SETX, MYL5, MDH2, ZNF575, LRRC28, MEDAG, IL1RAP, C17orf58, EMC2, HEXB, BEST2, MAT2A, TESK2, PTPN12, PPP6C, NXT1, PDIA3, MAPK1, TMEM231, ST3GAL3, ADAM8, DBP, ZBTB49, SERPING1, GULP1, RPL15, MAFG, ANKRD13B, SIK1, ERLIN1, HDDC3, ANKRD44, IFIT1, RDH13, NEFH, HNRNPA2B1, TXNDC16, TCEA3, PARVA, GPA33, KLF10, XRCC5, DHRS13, PCDHB14, HLTF, MRM1, VPS39, PLA2G6, RRM2B, GRB10, NUDT13, CEACAM7, NAV1, BOK, RBM42, ACOT7, SLC39A6, CFI, C19orf44, LTB4R, NCAPD2, TMEM88, MXD4, DLGAP4, FLOT2, PSG1, MAP3K14, OPN3, SLC6A6, MED26, TMTC4, CNPY4, NAIP, CENPE, GTF2F1, NPFF, NDUFAF1, NEK2, YARS2, RCBTB2, IL13RA1, ADAM32, GABPB1, PRKCE, EXT2, GPR137B, SUZ12, D2HGDH, WIPI2, PRDM4, SASH1, WDR59, DCTN4, BGN, RASGRP3, TRIM35, KLC4, MRPL28, NTPCR, AMOT, IL19, IFT54, NUDT18, ZNF843, FOSL2, TATDN2, CHORDC1, LGMN, CRTAP, CASK, LAT2, TARS2, VEGFA, RAPGEF6, ADCY3, NUDT21, TOMM20, PPIP5K1, CRIP2, CYFIP1, FAM171B, LRRC39, ACTR1A, PSMC5, TSC1, DENND5A, CPEB2, PEX11A, NARF, RUSC2, AKT3, PSMG2, ABHD12, TRIM36, OBSL1, ATG13, GLT8D1, PRPF6, HNRNPUL2, GCLC, PRPS2, HARS2, TRAPPC9, CTDSPL, PDXK, PDPR, CXCL1, ISCU, SLC25A40, HDAC8, AP1B1, CRY2, FTSJ3, PLK3, TSLIG3C, XPO4, UCP2, ACAD8, PRPF31, BCL7B, MAN2B2, ATPAF1, C18orf54, PRCP, HKDC1, REV1, TMUB2, APMAP, FXR1, CNTRL, CXCL11, MTMR8, CINP, ZRANB3, ZNF671, MATN2, MFGE8, ANKRD36B, NDUFAF4, MIPEP, THG1L, PIGS, EYA2, KIF20A, TSNAXIP1, SPRY4, FASTKD5, ZNF189, TMLHE, IVNS1ABP, TNFRSF21, ACADM, GPRASP1, RPS6KL1, PMM1, MEFV, FAM3A, PRMT2, PRPF8, ANKRD12, MPDU1, PCYT1A, ALDH9A1, FAHD2A, DDOST, POR, NUDT15, BIRC3, CELSR3, ZNF426, SLC36A4, DMAP1, SCRN3, SLC4A8, RCAN1, NFKBIE, COQ2, DDB2, TBC1D22A, SRSF10, TDP2, DRAM2, PEF1, PBX1, KCTD7, RUVBL2, NAGA, RAB27A, HERC5, ITGB6, TTC32, ZNF500, MORN4, LRRFIP1, DOK7, TNFAIP6, NFKBIA, MIER1, PCYOX1, ODC1, ISG15, TMOD3, ARFGAP3, RGS5, SCNM1, ZCCHC2, TKT, CLCF1, FANK1, SAPCD2, FBXL2, PPM1A, SLC13A3, UBE2O, C6orf47, C11orf58, DOC2B, FGFBP3, TMEM107, N4BP1, CHCHD3, ZNF619, GUCD1, TSC2, SCRN1, FBXO42, SMAD9, SLC50A1, RIMKLB, NUDT5, XPA, TMEM160, ELOVL5, TMEM230, SLC35A5, AKR1B10, UTP15, KRABD3, VEGFC, RETSAT, DRC9, ORC1, EDN2, SSR2, LYAR, HIBCH, TMSB10, KBTBD8, KIF4A, PTPMT1, PDAP1, DYNC2I1, STRADB, ZNF195, CENATAC, PEX6, DUSP8, PLIN3, NAAA, DYRK1B, CABP5, BCHE, PSMF1, SLC15A2, LRRN3, AKIP1, CD300LB, ATRN, EXOSC7, SYK, PIGB, ABCB7, MTR, KIN, EFEMP1, RNF167, OCEL1, SMPDL3A, IER3, CXCL5, CKB, NEUROD2, TPX2, HLA-DQB1, CPAP, MEPCE, ZHX3, ERP29, SLC1A4, ZNF595, ATP7B, BTN3A2, SFT2D3, B3GNT5, FBXW10, ZNF550, FBXO22, NAGPA, TWF2, PNPT1, FUNDC1, GALNT11, NOL6, EP400, FGFR1OP2, BBS7, ZNF416, BKGD, PFAS, ZCCHC8, CARD9, YTHDF1, LETM2, TUBB3, IL27RA, HS3ST1, CH25H, HECTD3, MAFF, IFI44L, PER1, WWOX, SFSWAP, SRR, BAZ1A, ANK2, RAB3GAP2, UNK, TBC1D5, SMARCA5, SSH3, SUN1, DOCK3, PCYT2, RRH, ADORA2B, USP54, HHAT, ODF2, ERMP1, SDHA, LMNB1, SIPA1L1, QTRT1, SLC25A37, SERTAD3, TAGAP, ARMCX3, PRSS36, SEMA3E, ZNF688, PARN, AHDC1, NUDT2, AGO4, STEAP3, KEAP1, GJA3, GJB2, DERL2
Column: peerj-08-9357-s001.xlsx-Supplementary_table2-Unnamed_2
Caption: meta-analysis. A total of 104 samples from the thirteen datasets selected for the meta-analysis (**Table S1**)  Tables S1-S4.Table S1: List of GEO datasets on host transcriptome profiles of different respiratory infection viruses obtained for the studyTable S2: List of significantly differentially expressed genes from the meta-analysis of 24 hr infection of different respiratory infection virus compared with mock control infectionTable S3: Significantly DEG in SARS-Cov2 vs Mock in A549 and NHBE cellsTable S4: Functional Enrichment of the 28 differentially expressed genes  Click here for additional data file

Genes (141): IRF9, APOL6, IFIT2, DNAJC2, DKK1, IFI27, IFITM1, ESF1, TDRD7, OSGIN1, SUB1, PSIP1, PSME1, SP100, IFI35, KRT4, SYNE1, HLA-B, CP, PDIA3, SUSD2, PRPF38B, CDH1, HSP90B1, ADAR, SAT1, NUPR1, SLC36A1, STAT2, GREM1, SLC16A3, PPIG, ASS1, REC8, OAS3, DUSP16, SERPINA3, AMDHD2, CXCL3, ZNFX1, C1S, MZT2B, CFB, NFYB, NECAB2, HIF1A, KTN1, C1R, FLCN, MX1, FILIP1, OASL, PNPT1, IFIT1, OAS2, IFI44, CMPK2, IFI16, CIMAP1B, NAV2, FA2H, TNFRSF10D, IRF7, IFNGR1, CDCP1, IFIT3, NFKBIA, KLHL21, XAF1, EHF, FGB, ISG15, DTX3L, SAMHD1, DDX60, DDIT3, PDK4, EDN1, LGALS3BP, SQSTM1, EIF2AK2, TRIM25, SERPINE1, WDR81, EHBP1, HELZ2, TRIM14, HLA-F, SAMD9L, OAS1, PARP14, PDLIM5, SP110, UQCRB, PHF11, SNAP25, CXCL1, HLA-C, IL3RA, COL1A1, IFI6, IFT81, NPTX1, EEIG1, NT5DC2, CFH, CTNNAL1, ID1, TRIM21, PSME2, APOL1, STEAP1, IFIT5, MATN2, USP18, HERC6, SAMD9, PARP10, SMARCA1, CXCL2, LAP3, KYNU, BCL2A1, LCN2, IFITM2, UBE2L6, IFITM3, DDX60L, FGG, NUCB2, TYMP, GBP3, IFIH1, B2M, PTPN12, PLSCR1, PTGS2, RAP1GAP, AHNAK2, MMD, UNKL
Column: peerj-08-9357-s001.xlsx-Supplementary_table3-Unnamed_5

Genes (259): RELB, TUBB3, MCOLN3, STAT5A, NFKB1, CXCL16, CXCL5, DTX3L, MYLK, SESN3, BCL2A1, COL8A1, GBP5, PPARGC1A, PCDH7, IL6R, HK2, SAA1, KCTD11, TGM2, IFITM10, IL7R, PLAU, FDPS, MN1, PDZK1IP1, UBE2L6, THBD, MFSD2A, INHBA, MAP7D2, IVL, SERPINB13, IL36G, ALOX15B, MUC20, CKAP2, DST, STAT1, TLR2, TMT1A, EFNA1, MMP13, CXCL14, PTAFR, NID1, VTCN1, S100A12, HSD11B1, RHOV, FOSL1, IRAG2, CCDC14, FLRT3, GBP6, PTGS2, IRF7, GCLC, RHOF, IFIT1, NEDD9, IRF2BPL, EDN1, HDGF, GULP1, PTPRZ1, TP53INP1, ANGPTL4, TRIML2, STK25, CXCL2, TAP1, IFI27, DTX2, CFB, MX1, IL1B, EPHA2, PADI3, SGPP2, ANXA3, NCCRP1, KRT17, SERPINB2, LIF, FAT2, PLSCR1, TUBA1B, AQP3, STON1, TGM1, ZC3H12A, RND1, HEPHL1, MAF, GPNMB, IFIT3, TIMP3, ANXA1, TUBB4B, IFNGR1, NFKBIZ, SEMA7A, SOD2, POU2F2, ITGA5, LY6D, IL32, PROS1, HBEGF, WWC1, TYMP, BST2, IFI6, OAS1, PGLYRP4, CXCL3, RFTN1, RHCG, TRAF3, PLAT, CRCT1, HYI, CCL20, PLAUR, VEGFA, SPRR2A, CD109, FLNB, IER3, CENPF, S100A7, LDLR, CPA4, CDC42EP2, ADRB2, ALDH1A3, XDH, MMP1, IFITM3, IFIH1, DUSP4, OAS3, SLC25A37, SAA2, SERPINA3, SLC11A2, NRP1, MRGPRX3, NR2F2, TFCP2L1, MX2, S100P, S100A8, DEK, GJB3, CLCA2, SAMHD1, F3, DRAM1, TCF4, CSF3, HCAR3, PPDPF, TNF, NCF2, TNFAIP2, VNN1, SLC6A14, IKBKE, EPSTI1, KRT24, PI3, C1QTNF1, CSNK1E, TUBA4A, ETS1, RPL9, TNFRSF10A, LAMC2, XAF1, BPGM, ALDH3A1, SLC43A3, ASS1, FEZ1, IRF9, GJB2, SACK1A, ERRFI1, EHD1, CYP4F3, BLNK, OAS2, KRT15, KRT4, PRSS23, TNC, SMAD3, OTUB2, G0S2, B4GALT1, KCNMA1, NEURL1B, EFCAB7, BID, C3, ATG9B, PRDM1, SPRR1A, IGFBP3, VAV3, SMTN, LAMB3, S100A9, FOXO1, SPRR2D, C1S, ZBED2, ADAM8, TCN1, MMP9, IFITM1, NT5DC3, TNFSF14, NFKB2, CSF2, BCL3, PPP1R15A, SDC4, IFI44, MAFF, SLPI, CYP27B1, CTSH, MYEOV, PDGFB, PARP9, ICAM1, SPRR2E, CDCP1, HMOX2, TUBB, OLFML2A, IRAK2, FXYD5, MXRA5, NANOS1, RANGAP1, RAB11FIP1, HAS3, TSC22D3, SAMD4A, SBNO2, WNT7A, BIRC3, TUBA1C, SPTLC3, FGF1
Column: peerj-08-9357-s001.xlsx-Supplementary_table3-Unnamed_12

Paper: PMC7293190
